Gene lists read by software from the paper's tables and supplementary files (Rummagene). Names were converted to human gene symbols, whatever the organism studied; row order is not kept.

Genes (12): C9, PLAC8, C2, C4A, C6, SUPT20H, TBL1XR1, C12orf57, BBS9, C5, C3, C7
Column: ANIE-64-e202507602-s001.pdf-107-Atom_1

Genes (8): C12orf57, C4A, C6, C7, C3, SUPT20H, C9, C5
Column: ANIE-64-e202507602-s001.pdf-109-Atom

Genes (13): CKLF, POLR3H, C4A, CNOT11, TBL1XR1, BBS9, POLR3F, NUCLEOLIN, CD82, POLR3E, POLR3G, C2, MIEN1
Column: ANIE-64-e202507602-s001.pdf-110-Atom_2

Paper: PMC12322649
